Paper: PMC9271745 (part 5 of 11)
Source: Rummagene, which extracts columns of genes from supplementary tables. Genes are given as human symbols even where the study used another organism, and not in the table's order.

Column: Table_1.xlsx-AD-Unnamed_41
Caption: gene cluster containing the gene or process of interest can be extracted from the **Supplementary Data**  Click here for additional data file
Genes (1619): ABCA1, ABCA6, ABCB4, ABCG1, ACTL6A, ACTL6B, ACTR5, ACTR6, ACTR8, ADGRD1, ADIRF, ADNP, AEBP2, AFF1, AFF2, AFF3, AFF4, AGO1, AGO3, AGO4, AHDC1, AHR, AHRR, AK6, AKIRIN1, AKIRIN2, ANGPTL4, ANGPTL8, ANKHD1, ANKMY2, ANKRA2, ANKRD1, ANKRD11, ANKRD12, ANKRD18A, ANKRD18B, ANKRD30BL, ANP32E, APH1A, APH1B, AR, ARID1A, ARID1B, ARID2, ARID3A, ARID3B, ARID4A, ARID4B, ARID5A, ARID5B, ARK2N, ARL14EP, ARL2BP, ARL4C, ARNT, ARNT2, ASCL1, ASCL2, ASH1L, ASH2L, ASPHD1, ASTE1, ASXL1, ASXL2, ASXL3, ATAT1, ATF1, ATF2, ATF3, ATF4, ATF5, ATF6B, ATF7, ATF7IP, ATF7IP2, ATN1, ATOH7, ATOH8, ATXN1L, ATXN7, ATXN7L1, ATXN7L2, ATXN7L3, ATXN7L3B, AUTS2, BAALC, BACH1, BACH2, BAHCC1, BAHD1, BANF1, BANP, BAP1, BARX2, BATF, BATF3, BAZ1A, BAZ1B, BAZ2A, BAZ2B, BBX, BCAS3, BCL11A, BCL11B, BCL6, BCL6B, BCL7A, BCL7B, BCL7C, BCL9, BCL9L, BCOR, BCORL1, BDP1, BEND3, BEND6, BEND7, BEX1, BEX2, BHLHE22, BHLHE40, BHLHE41, BICRA, BICRAL, BLTP3A, BMAL1, BMAL2, BMI1, BPTF, BRD1, BRD2, BRD3, BRD4, BRD7, BRD8, BRD9, BRF1, BRF2, BRMS1, BRMS1L, BRPF1, BRPF3, BTAF1, BTBD17, BTG2, BTRC, C11orf16, C19orf38, C2CD4B, C8orf34, CABIN1, CALCOCO1, CAMK1D, CAMK4, CAMKMT, CAMTA2, CARM1, CASP8AP2, CASZ1, CAVIN1, CAVIN2, CBFA2T2, CBFA2T3, CBFB, CBX1, CBX3, CBX4, CBX5, CBX6, CBX7, CBX8, CCDC106, CCDC59, CCNC, CCND1, CCNDBP1, CCNH, CCNK, CCNL1, CCNQ, CCNT1, CCNT2, CD36, CDC123, CDC73, CDCA7L, CDK10, CDK12, CDK13, CDK19, CDK20, CDK2AP1, CDK2AP2, CDK8, CDK9, CDKN2A, CDKN2B, CDYL, CDYL2, CEBPA, CEBPB, CEBPD, CEBPG, CECR2, CENPV, CFDP1, CGGBP1, CHAMP1, CHD1, CHD2, CHD3, CHD4, CHD5, CHD6, CHD7, CHD8, CHD9, CIART, CIDEA, CIITA, CIPC, CITED2, CLOCK, CMIP, COPRS, CPA6, CPT1A, CRABP1, CRABP2, CRB2, CRCP, CREB1, CREB3, CREB3L1, CREB3L2, CREB3L4, CREB5, CREBBP, CREBZF, CREM, CRTC1, CRTC2, CRY1, CRY2, CSNK2A1, CSNK2A2, CTBP1, CTBP2, CTCF, CTDP1, CTDSP1, CTDSP2, CTDSPL, CTR9, CXXC1, CXorf38, CYB561D1, DACH2, DAXX, DBP, DCDC2, DDIT3, DEAF1, DEK, DESI1, DIDO1, DIPK1B, DISP1, DISP2, DLL1, DLL3, DLL4, DLX1, DLX2, DMAP1, DMRT1, DNMT1, DNMT3A, DNMT3B, DNTTIP1, DOT1L, DPEP1, DPF1, DPF2, DPF3, DPY30, DR1, DRAP1, DTX1, DTX2, DTX3, DTX4, DUSP11, DUSP15, DYDC2, DYRK1A, E4F1, EAF1, EAF2, EBF1, EBF2, EBF4, EED, EEPD1, EGR1, EGR3, EGR4, EHMT1, EHMT2, EID1, ELF2, ELF4, ELK3, ELL, ELL2, ELL3, ELOA, ELOF1, ELSPBP1, EMX1, EMX2, EN2, ENTREP3, ENY2, EOMES, EP300, EP400, EPC1, EPC2, EPOP, ERCC2, ERCC3, ERCC6L2, ERG, ESR1, ESR2, ESRRA, ESRRG, ETS1, ETS2, ETV1, ETV2, ETV3, ETV4, ETV6, EYA1, EYA2, EYA3, EYA4, EZH1, EZH2, FABP1, FABP2, FABP6, FABP7, FADS1, FAM110B, FAM120B, FAM168A, FAM181B, FAM184B, FAM199X, FAM222A, FAM229A, FAM90A1, FAM90A26, FAT1, FBRS, FBRSL1, FBXL19, FBXO15, FBXW7, FEZF2, FHL2, FIMP1, FLI1, FOS, FOSB, FOSL1, FOSL2, FOXA1, FOXB1, FOXC1, FOXF1, FOXG1, FOXH1, FOXJ2, FOXJ3, FOXK1, FOXK2, FOXL1, FOXN3, FOXO1, FOXO3, FOXO4, FOXO6, FOXP1, FOXP2, FOXP4, FOXQ1, FSBP, FSD1L, FYRD1, G0S2, GABPA, GABPB1, GABPB2, GAS1, GATA2, GATA3, GATA4, GATAD1, GATAD2A, GATAD2B, GBX1, GCM1, GDF3, GFI1B, GIN1, GLIPR1, GLIS1, GLIS3, GMEB2, GNB1L, GON4L, GPN1, GPN2, GPN3, GPS2, GREB1, GRHL1, GRHL2, GSC2, GSE1, GTF2A1, GTF2A2, GTF2B, GTF2E1, GTF2E2, GTF2F1, GTF2F2, GTF2H1, GTF2H2, GTF2H2C, GTF2H3, GTF2H5, GTF2I, GTF2IRD1, GTF2IRD2B, GTF3A, GTF3C1, GTF3C2, GTF3C3, GTF3C4, GTF3C5, GTF3C6, H1-2, H1-3, H2AC25, H2AC6, H2AX, H2AZ1, H2AZ2, H2BC21, H3-3B, H4C6, HAND2, HARBI1, HBG2, HBP1, HCFC1, HCFC2, HDAC1, HDAC10, HDAC11, HDAC2, HDAC3, HDAC4, HDAC5, HDAC6, HDAC7, HDAC8, HDAC9, HDGFL3, HDIP1, HELZ2, HES1, HES4, HES5, HES6, HES7, HESX1, HEXIM1, HEXIM2, HEY2, HEYL, HHAT, HIC1, HIF1A, HINFP, HIPK1, HIPK2, HIRA, HIRIP3, HIVEP2, HIVEP3, HLF, HMBOX1, HMG20A, HMG20B, HMGA1, HMGA2, HMGB3, HMGN1, HMGN3, HMGXB4, HNF1B, HNF4G, HNMT, HOPX, HOXA1, HOXA11, HOXA9, HOXB2, HOXB5, HOXB7, HOXC11, HOXD10, HOXD13, HOXD8, HR, ICE1, ICE2, ID1, ID2, ID3, ID4, IER2, IGFL2, IKZF1, IKZF2, IKZF4, IKZF5, ING1, ING2, ING3, ING4, ING5, INIP, INO80, INO80C, INO80E, INSM1, INTS1, INTS10, INTS12, INTS13, INTS14, INTS15, INTS2, INTS3, INTS4, INTS5, INTS6, INTS6L, INTS7, INTS8, INTS9, IRAK1BP1, IRX1, IRX3, IWS1, JADE1, JADE2, JADE3, JAG1, JAG2, JARID2, JAZF1, JDP2, JMJD1C, JMJD4, JMJD6, JMJD8, JMY, JTB, JUN, JUNB, JUND, KANSL1, KANSL1L, KANSL2, KANSL3, KAT2A, KAT2B, KAT5, KAT6A, KAT6B, KAT7, KAT8, KCTD1, KDM1A, KDM1B, KDM2A, KDM2B, KDM3A, KDM3B, KDM4A, KDM4B, KDM4C, KDM4D, KDM5A, KDM5B, KDM5C, KDM6A, KDM6B, KDM7A, KDM8, KHDC1, KHDC3L, KLF10, KLF11, KLF12, KLF13, KLF15, KLF16, KLF2, KLF3, KLF4, KLF5, KLF6, KLF7, KLF8, KLF9, KMT2A, KMT2B, KMT2C, KMT2D, KMT2E, KMT5B, KMT5C, L3MBTL1, L3MBTL2, L3MBTL3, LCOR, LCORL, LDB1, LDB2, LDLRAD4, LEF1, LEFTY1, LEO1, LFNG, LHX2, LHX4, LHX5, LHX6, LHX9, LIN28B, LMBR1, LMO1, LMO2, LMO3, LMTK3, LPL, LRIF1, LRRC72, LYG1, LYL1, MAB21L1, MACROH2A1, MACROH2A2, MAF, MAF1, MAFB, MAFF, MAFG, MAFK, MAGEE1, MAML1, MAML2, MAML3, MAMLD1, MAMSTR, MANEAL, MAPKAPK3, MAX, MAZ, MBD1, MBD2, MBD3, MBD3L1, MBD5, MBD6, MBIP, MBTD1, MCRS1, MDFIC, MDM2, MDM4, MEAF6, MECOM, MECP2, MED1, MED10, MED11, MED12, MED12L, MED13, MED13L, MED14, MED15, MED16, MED17, MED19, MED20, MED21, MED22, MED23, MED24, MED25, MED26, MED27, MED28, MED29, MED30, MED31, MED4, MED6, MED7, MED8, MED9, MEF2A, MEF2C, MEF2D, MEIS1, MEIS2, MEIS3, MEN1, MEOX1, MEOX2, MESP1, MESP2, METTL6, MFAP3L, MFNG, MGA, MIB1, MIB2, MIER1, MIER2, MIER3, MITF, MLLT1, MLLT10, MLLT11, MLLT3, MLLT6, MLX, MLXIP, MLXIPL, MN1, MNAT1, MNT, MNX1, MORC2, MORC3, MORC4, MORF4L1, MORF4L2, MOV10, MPHOSPH8, MPLKIP, MRFAP1, MRFAP1L1, MRGBP, MSC, MSL1, MSL2, MSL3, MSX1, MTA1, MTA2, MTA3, MTDH, MTF2, MTURN, MUCL3, MXD1, MXD3, MXD4, MXI1, MYB, MYC, MYCN, MYF5, MYLIP, MYMK, MYPOP, MYRF, MYT1L, MZF1, N4BP2L1, N4BP2L2, NAB1, NAB2, NABP1, NABP2, NACC1, NACC2, NAIF1, NAMPT, NAP1L1, NAP1L2, NAP1L3, NAP1L4, NCKAP5, NCOA1, NCOA2, NCOA3, NCOA4, NCOA6, NCOA7, NCOR1, NCOR2, NDRG1, NDRG2, NELFA, NELFB, NELFCD, NELFE, NES, NEURL1, NEURL1B, NEUROD1, NEUROD2, NEUROG3, NFATC1, NFATC2, NFATC3, NFATC4, NFE2, NFE2L1, NFE2L2, NFE2L3, NFIA, NFIB, NFIC, NFIL3, NFIX, NFRKB, NFXL1, NFYA, NFYB, NFYC, NHLH1, NKX2-2, NKX3-1, NKX6-2, NLK, NNMT, NODAL, NOL4L, NOTCH1, NOTCH2, NOTCH3, NPAS1, NPAS2, NPAS3, NPAS4, NPAT, NR0B1, NR1D1, NR1D2, NR1H2, NR1H3, NR1H4, NR2C1, NR2C2, NR2C2AP, NR2E1, NR2F1, NR2F2, NR2F6, NR3C1, NR4A1, NR4A2, NR4A3, NR5A2, NR6A1, NRARP, NRF1, NRIP1, NSD1, NUPR1, NUTM1, OGT, OLIG1, OLIG2, ONECUT2, OOEP, OTX1, OVOL2, PADI4, PAF1, PAGR1, PASD1, PATZ1, PAX1, PAX2, PAX3, PAX5, PAX6, PAX7, PAX8, PBRM1, PBX1, PBX2, PBX3, PBX4, PCBP4, PCGF2, PCGF3, PCGF5, PCGF6, PCIF1, PCK1, PCNP, PCNX4, PDCD4, PDRG1, PDX1, PELP1, PER1, PER2, PER3, PGBD2, PGBD5, PGR, PHC1, PHC2, PHC3, PHF1, PHF10, PHF12, PHF13, PHF14, PHF19, PHF2, PHF20, PHF20L1, PHF21A, PHF21B, PHF23, PHF3, PHF6, PHF7, PHF8, PHRF1, PIAS1, PIAS2, PIAS3, PIH1D1, PIM1, PKNOX1, PKNOX2, PLAAT4, PLAC1, PLAG1, PLEKHA8, PLIN1, PMEPA1, PML, POFUT1, POGK, POGZ, POLR2A, POLR2B, POLR2C, POLR2D, POLR2E, POLR2F, POLR2G, POLR2H, POLR2I, POLR2J, POLR2J3, POLR2K, POLR2L, POLR2M, POLR3A, POLR3D, POLR3E, POLR3F, POLR3G, POLR3GL, POLR3H, POLR3K, POU2F1, POU2F2, POU3F1, POU3F2, POU3F3, POU4F1, POU6F1, POU6F2, PPARA, PPARD, PPARG, PPARGC1A, PPARGC1B, PPHLN1, PPM1D, PPRC1, PRAM1, PRB4, PRDM1, PRDM10, PRDM11, PRDM15, PRDM16, PRDM2, PRDM4, PRDM5, PRDM8, PRH1, PRKD2, PRKD3, PRMT1, PRMT5, PRMT6, PRMT7, PRR19, PRRX1, PRSS23, PRSS48, PSIP1, PSME3IP1, PTCH1, PTCH2, PTTG1IP, PWWP2A, PWWP2B, PYGO1, PYGO2, QSOX1, QSOX2, R3HCC1, R3HDML, RAB26, RAB37, RAD54L2, RAI1, RARA, RARB, RARG, RB1, RBBP4, RBBP5, RBBP7, RBPJ, RCCD1, RCOR1, RCOR2, RCOR3, RERE, REST, RFNG, RFPL1, RFX1, RFX4, RFX5, RFX7, RFXANK, RFXAP, RGCC, RGL1, RING1, RIOX1, RIPPLY1, RIPPLY2, RIPPLY3, RNF187, RNF2, RNF20, RNF40, RNGTT, RNMT, RORA, RORB, RPAP1, RPAP2, RPAP3, RPRD1A, RPRD1B, RPRD2, RPS6KA4, RPS6KA5, RRAD, RREB1, RRN3, RSF1, RSPRY1, RTF1, RTP5, RUNX1, RUNX1T1, RUNX2, RUVBL1, RUVBL2, RXRA, RXRB, RXRG, RYBP, SAGE1, SALL1, SALL2, SALL3, SALL4, SAMD1, SAMD13, SAMD3, SAP130, SAP18, SAP30, SAP30BP, SAP30L, SATB1, SATB2, SBNO1, SBNO2, SCAI, SCMH1, SCML1, SCML2, SCUBE2, SENP3, SENP7, SERF1B, SERPINA9, SERTAD2, SETBP1, SETD1A, SETD1B, SETD2, SETD3, SETD4, SETD5, SETD6, SETD7, SETD9, SETDB1, SETDB2, SETMAR, SFMBT1, SFMBT2, SGF29, SH3D19, SHOX2, SIM1, SIM2, SIN3A, SIN3B, SIRAL1, SIRT1, SIRT2, SIRT3, SIRT4, SIRT5, SIRT6, SIRT7, SIX1, SIX3, SIX4, SIX5, SIX6, SKI, SKIC8, SKIDA1, SKIL, SLC27A1, SLC50A1, SLC7A6OS, SMAD2, SMAD3, SMAD4, SMARCA1, SMARCA2, SMARCA4, SMARCA5, SMARCB1, SMARCC1, SMARCC2, SMARCD1, SMARCD2, SMARCD3, SMARCE1, SMCHD1, SMIM12, SMYD2, SMYD3, SMYD4, SMYD5, SNAI1, SNAI3, SNAPC1, SNAPC2, SNAPC3, SNAPC4, SNAPC5, SOBP, SOX1, SOX10, SOX11, SOX12, SOX13, SOX15, SOX17, SOX2, SOX4, SOX5, SOX6, SOX7, SOX8, SOX9, SP1, SP3, SP6, SP8, SPATA12, SPDEF, SPEN, SPI1, SPIN1, SPINDOC, SPINT3, SPMIP3, SPOCD1, SPTY2D1, SRA1, SRBD1, SRCAP, SREBF1, SRF, SRMS, SRPX2, SS18, SS18L1, SSBP2, SSBP3, SSBP4, SSRP1, STAC2, STK17A, STK40, SUB1, SUCO, SUDS3, SULT2A1, SUMO1, SUMO2, SUPT16H, SUPT20H, SUPT3H, SUPT4H1, SUPT5H, SUPT6H, SUPT7L, SUSD6, SUV39H1, SUZ12, TADA1, TADA2A, TADA2B, TADA3, TAF1, TAF10, TAF11, TAF12, TAF13, TAF1A, TAF1B, TAF1C, TAF1D, TAF1L, TAF2, TAF3, TAF4, TAF4B, TAF5, TAF5L, TAF6, TAF6L, TAF7, TAF7L, TAF8, TAF9, TAF9B, TAL1, TASOR, TASP1, TBL1X, TBL1XR1, TBL2, TBP, TBPL1, TBR1, TBX1, TBX15, TBX2, TBX3, TBX5, TBX6, TCEA1, TCEA2, TCEA3, TCEANC, TCEANC2, TCF12, TCF15, TCF20, TCF21, TCF24, TCF3, TCF4, TCF7, TCF7L1, TCF7L2, TCFL5, TCHP, TCP10L, TEF, TESC, TET1, TET2, TET3, TFAP2A, TFAP2E, TFAP4, TFCP2, TFCP2L1, TFPT, TGIF1, TGIF2, TGS1, THAP10, THAP11, THAP12, THAP2, THAP3, THAP4, THAP5, THAP6, THAP8, THAP9, THRA, THRAP3, THRB, TIAM2, TLE1, TLE2, TLE3, TLE4, TLE5, TLE6, TMEFF2, TMEM123, TMEM161A, TMEM164, TMEM170A, TMEM196, TMEM219, TMEM26, TMEM54, TMEM63C, TMEM74B, TMPRSS2, TNFRSF21, TNRC18, TNRC6A, TNRC6B, TNRC6C, TOX, TOX3, TP53, TP53INP1, TP63, TRERF1, TRIB1, TRIB3, TRIM11, TRIM17, TRIM27, TRIM28, TRIM29, TRIM33, TRIM59, TRIM65, TRIM66, TRIM68, TRIM71, TRNP1, TRPS1, TRRAP, TSC22D1, TSC22D2, TSC22D3, TSC22D4, TSHZ1, TSHZ2, TSHZ3, TSPAN6, TSPYL2, TSPYL5, TTF1, TWIST1, TWIST2, TXLNG, TXNIP, UBAP2L, UBE2I, UBN1, UBN2, UBP1, UBTF, UBXN7, UCMA, UCP2, UCP3, UHRF2, URI1, USF2, USF3, USP22, USP27X, USP51, UTF1, UVSSA, UXT, VDR, VEZF1, VPS72, VWA5A, WDR13, WDR17, WDR5, WDR5B, WDR88, WFDC10B, WFDC13, WFDC3, WIZ, WWOX, WWP1, YAF2, YEATS2, YEATS4, YPEL3, YY1, YY1AP1, ZBED1, ZBED3, ZBED8, ZBTB10, ZBTB16, ZBTB17, ZBTB18, ZBTB2, ZBTB21, ZBTB26, ZBTB3, ZBTB32, ZBTB33, ZBTB34, ZBTB35, ZBTB38, ZBTB4, ZBTB43, ZBTB47, ZBTB48, ZBTB49, ZBTB7A, ZBTB7B, ZBTB8A, ZC3H7B, ZCWPW2, ZEB1, ZEB2, ZFHX4, ZFP1, ZFP64, ZFP90, ZFPM1, ZFPM2, ZFX, ZHX1, ZHX3, ZIC1, ZIC2, ZIC3, ZIC5, ZMAT3, ZMIZ1, ZMIZ2, ZMYM1, ZMYM2, ZMYM3, ZMYM4, ZMYM5, ZMYM6, ZMYND11, ZMYND8, ZNF10, ZNF100, ZNF106, ZNF138, ZNF14, ZNF143, ZNF148, ZNF175, ZNF181, ZNF189, ZNF195, ZNF200, ZNF214, ZNF215, ZNF217, ZNF219, ZNF224, ZNF234, ZNF25, ZNF274, ZNF276, ZNF280B, ZNF280C, ZNF280D, ZNF281, ZNF292, ZNF322, ZNF335, ZNF35, ZNF354A, ZNF354C, ZNF362, ZNF366, ZNF384, ZNF385A, ZNF395, ZNF404, ZNF410, ZNF420, ZNF423, ZNF45, ZNF451, ZNF462, ZNF467, ZNF471, ZNF480, ZNF488, ZNF503, ZNF506, ZNF507, ZNF512B, ZNF516, ZNF518B, ZNF521, ZNF524, ZNF528, ZNF532, ZNF541, ZNF554, ZNF558, ZNF573, ZNF582, ZNF592, ZNF607, ZNF609, ZNF615, ZNF618, ZNF627, ZNF638, ZNF639, ZNF644, ZNF655, ZNF664, ZNF672, ZNF687, ZNF689, ZNF697, ZNF704, ZNF711, ZNF717, ZNF718, ZNF740, ZNF750, ZNF76, ZNF764, ZNF768, ZNF778, ZNF800, ZNF81, ZNF821, ZNF829, ZNF83, ZNF862, ZNF865, ZNF879, ZNF91, ZNFX1, ZNHIT1, ZNRF2, ZSCAN4, ZSCAN5A, ZSWIM3, ZXDA, ZXDB, ZXDC, ZZEF1, ZZZ3

Column: Table_1.xlsx-AD-Unnamed_42
Caption: gene cluster containing the gene or process of interest can be extracted from the **Supplementary Data**  Click here for additional data file
Genes (367): ACVR1, ACVR1B, ACVR1C, ACVR2A, ACVR2B, ACVRL1, ADGRA2, ADISSP, AIDA, AMER1, AMH, AMHR2, AMOT, AMOTL1, AMOTL2, ANKRD44, ANKRD52, ANKRD6, ANO8, APC, APCDD1, ARPP19, ATRAID, AXIN1, AXIN2, BAMBI, BMP3, BMP4, BMP5, BMP6, BMP7, BMP8A, BMP8B, BMPER, BMPR1A, BMPR1B, BMPR2, BTNL9, C14orf93, C2orf15, CAMTA1, CAPRIN2, CCDC144A, CCDC6, CCDC88C, CCN6, CDKL2, CDRT15L2, CELSR1, CELSR2, CELSR3, CEP170B, CER1, CHRD, CHRDL1, CHRDL2, CNEP1R1, CPO, CSN1S1, CSNK1A1, CSNK1G1, CSNK1G2, CSRNP1, CSRNP2, CTDNEP1, CTHRC1, CTNNBIP1, CTTNBP2, CTTNBP2NL, CUEDC2, CXXC4, DACT1, DACT2, DACT3, DAND5, DCHS2, DKK1, DKK2, DKK3, DVL1, DVL2, DVL3, ECHDC3, ENDOU, ENSA, FAM234B, FAT3, FAT4, FGFR1OP2, FJX1, FRAT1, FRAT2, FRMD6, FRY, FRYL, FRZB, FST, FSTL3, FSTL4, FZD1, FZD2, FZD3, FZD4, FZD5, FZD6, FZD7, FZD8, FZD9, GDF10, GDF11, GDF5, GDF7, GFOD2, GLMP, GREM1, GREM2, GSK3A, HIVEP1, IER5, IGBP1, INAFM1, INHA, INHBB, INHBC, KCP, KRCC1, KREMEN1, KREMEN2, LATS1, LATS2, LCMT1, LCMT2, LGR4, LGR5, LGR6, LMTK2, LRP4, LRP5, LRP6, MAP1S, MAP7, MAST1, MAST3, MEDAG, MESD, MFHAS1, MINK1, MOAP1, MOB1A, MOB1B, MOB2, MOB3A, MOB3B, MOB3C, MOB4, MORN1, MORN2, MPPED2, MRNIP, MSTN, MTUS1, NBEAL1, NBL1, NDP, NDRG3, NHLRC3, NKD1, NKD2, NOSIP, NOTUM, NXNL2, OLFM4, PAEP, PCDH9, PDCD10, PDZD4, PGCKA1, PHACTR1, PHACTR3, PHACTR4, PORCN, PPEF1, PPME1, PPP1CA, PPP1CB, PPP1CC, PPP1R10, PPP1R11, PPP1R12A, PPP1R13B, PPP1R13L, PPP1R15A, PPP1R15B, PPP1R16B, PPP1R18, PPP1R1A, PPP1R2, PPP1R3B, PPP1R3C, PPP1R3D, PPP1R3E, PPP1R3F, PPP1R7, PPP1R8, PPP2CA, PPP2CB, PPP2R1A, PPP2R1B, PPP2R2A, PPP2R2B, PPP2R2C, PPP2R2D, PPP2R3A, PPP2R3C, PPP2R5A, PPP2R5B, PPP2R5C, PPP2R5D, PPP2R5E, PPP3CA, PPP3CB, PPP3CC, PPP3R1, PPP4C, PPP4R1, PPP4R2, PPP4R3A, PPP4R3B, PPP4R4, PPP6C, PPP6R1, PPP6R2, PRICKLE2, PRICKLE3, PRR12, PRR14, PRR14L, PRR16, PRRG2, PTK7, PTPDC1, RASSF1, RASSF2, RASSF3, RASSF4, RASSF6, RASSF7, RASSF8, RCAN1, RCAN2, RCAN3, RCN3, RELCH, RGMA, RGMB, RNF43, ROR1, ROR2, RSPO1, RSPO2, RSPO3, RSPO4, RYK, SAMD14, SAV1, SERTAD4, SFRP1, SFRP2, SFRP4, SFRP5, SH2D4A, SHOC2, SIKE1, SLC37A3, SLC44A3, SLC5A7, SLMAP, SMAD1, SMAD5, SMAD6, SMAD7, SMAD9, SMIM8, SMURF1, SMURF2, SOSTDC1, SRRM5, STK24, STK25, STK26, STK3, STK38, STK38L, STK4, STRIP1, STRIP2, STRN, STRN3, STRN4, TAOK1, TAOK2, TAOK3, TBCCD1, TC2N, TEAD1, TEAD2, TEAD3, TEAD4, TGFBR1, TGFBR2, TGFBR3, TINAG, TIPRL, TM7SF3, TMED5, TMEM120B, TMEM198, TMEM229A, TMEM95, TOX4, TP53BP2, TP53I3, TRABD2A, TRAF3IP3, TSPAN12, TSPAN9, TWSG1, URGCP, VANGL1, VANGL2, VGLL3, VGLL4, VSIG10, VWCE, WBP2, WDR82, WFIKKN1, WFIKKN2, WIF1, WLS, WNT1, WNT10A, WNT10B, WNT11, WNT2, WNT2B, WNT3, WNT4, WNT5B, WNT7B, WNT8B, WNT9A, WWC1, WWC2, WWC3, WWTR1, YAP1, ZBTB44, ZFYVE16, ZFYVE9, ZNF112, ZNF114, ZNF302, ZNF408, ZNF654, ZNF736, ZNRF3

Column: Table_1.xlsx-AD-Unnamed_43
Caption: gene cluster containing the gene or process of interest can be extracted from the **Supplementary Data**  Click here for additional data file
Genes (787): ABCB9, ABTB1, ACAD8, ADRM1, AFG2A, AFG2B, AIFM3, AKIP1, ALPK1, AMFR, ANKRD13A, ANKRD13C, ANKRD13D, ANKRD31, ANKRD37, ANKRD42, ANKRD60, ANKRD65, ANKRD9, ANKZF1, APCDD1L, APPBP2, AREL1, ARIH1, ARIH2, ARK2C, ARMCX6, ARRDC1, ARRDC2, ASB1, ASB11, ASB12, ASB13, ASB14, ASB16, ASB2, ASB3, ASB4, ASB5, ASB6, ASB7, ASB8, ASB9, ASPSCR1, ATAD2B, ATE1, ATXN3, AUP1, AZIN1, BAG6, BEND4, BIRC6, BRCC3, BRD10, BRWD1, BRWD3, BTBD1, BTBD10, BTBD2, BTBD6, BTBD7, C12orf42, C16orf89, C19orf53, C1orf21, C1orf52, C22orf15, C4orf46, C5orf24, C5orf34, C6orf120, C9orf57, C9orf85, CACUL1, CAND1, CAND2, CCDC22, CCDC33, CCDC74B, CCDC8, CCDC92, CCDC93, CDC34, CDK5RAP3, CEP68, CFTR, CGREF1, CGRRF1, CHIC1, CLEC3A, CLPTM1, COMMD1, COMMD10, COMMD2, COMMD3, COMMD4, COMMD5, COMMD6, COMMD7, COMMD8, COMMD9, COP1, COPS2, COPS3, COPS4, COPS5, COPS6, COPS7A, COPS7B, COPS8, CORO7, CPNE3, CRBN, CREBL2, CREBRF, CRISPLD2, CUL1, CUL2, CUL3, CUL4A, CUL4B, CUL5, CUL7, CUL9, CYB561A3, DCAF10, DCAF11, DCAF12, DCAF12L2, DCAF15, DCAF16, DCAF4, DCAF4L1, DCAF5, DCAF6, DCAF7, DCAF8, DCAF8L2, DCBLD2, DCUN1D1, DCUN1D2, DCUN1D4, DCUN1D5, DDA1, DDB1, DDB2, DDI2, DDRGK1, DERL1, DERL2, DERL3, DET1, DGCR2, DGCR6, DHRS7C, DISP3, DMKN, DMWD, DPY19L1, DTWD1, DYRK1B, DYRK2, DYRK4, DZIP1, ECPAS, EFCAB14, EGLN1, EGLN2, EGLN3, ELOB, ELOC, ENC1, ENGASE, EPAS1, ERCC8, ERICH1, ERLEC1, ERLIN1, ERLIN2, F8A1, FAF1, FAF2, FAM114A1, FAM117B, FAM167A, FAM169A, FAM219B, FAM222B, FAM3A, FAM53C, FAM8A1, FBXL12, FBXL13, FBXL14, FBXL15, FBXL16, FBXL17, FBXL18, FBXL2, FBXL20, FBXL22, FBXL3, FBXL4, FBXL5, FBXL6, FBXL7, FBXO10, FBXO11, FBXO16, FBXO17, FBXO2, FBXO21, FBXO22, FBXO25, FBXO27, FBXO28, FBXO3, FBXO30, FBXO31, FBXO32, FBXO34, FBXO38, FBXO4, FBXO40, FBXO41, FBXO42, FBXO44, FBXO45, FBXO46, FBXO6, FBXO7, FBXO8, FBXO9, FBXW11, FBXW12, FBXW2, FBXW4, FBXW5, FBXW8, FEM1A, FEM1B, FEM1C, FGGY, FIGN, FILIP1, GAN, GGN, GHDC, GK5, GLI2, GLI3, GLMN, GPS1, HCFC1R1, HDGFL1, HEBP2, HECTD1, HECTD3, HECW1, HECW2, HEXD, HHIPL1, HID1, HIF1AN, HIF3A, HIPK4, HOMEZ, HTT, HUWE1, IL40, INO80D, ITCH, JOSD1, JOSD2, KATNA1, KATNAL1, KATNAL2, KATNB1, KATNBL1, KAZALD1, KBTBD2, KBTBD4, KBTBD6, KBTBD7, KBTBD8, KCMF1, KCTD10, KCTD11, KCTD13, KCTD17, KCTD2, KCTD20, KCTD21, KCTD5, KCTD6, KCTD7, KEAP1, KHNYN, KIAA2012, KLHDC1, KLHDC10, KLHDC2, KLHDC3, KLHL11, KLHL12, KLHL13, KLHL14, KLHL15, KLHL17, KLHL18, KLHL2, KLHL20, KLHL21, KLHL22, KLHL23, KLHL24, KLHL25, KLHL26, KLHL27, KLHL28, KLHL29, KLHL3, KLHL41, KLHL42, KLHL5, KLHL7, KLHL8, KLHL9, LBH, LCA5L, LIMD1, LRP2BP, LRRC41, LRRC43, LRRC66, LRRC74A, LRRC74B, LTAP1, LZTR1, LZTS2, MAP3K14, MAPK6, MARCHF1, MARCHF11, MARCHF4, MARCHF6, MARCHF8, MARCHF9, MID1, MINDY1, MINDY2, MINDY3, MPND, MYCBP2, MYRFL, MYSM1, N4BP1, NAE1, NATD1, NBPF9, NDFIP1, NDFIP2, NEDD4, NEDD4L, NEDD8, NEURL2, NF1, NGLY1, NIBAN2, NINJ1, NKAPD1, NKX1-1, NOAZFP, NOTCH4, NPLOC4, NRBP1, NRIP2, NRIP3, NSFL1C, NUB1, NUMB, OAZ1, OAZ2, OAZ3, OBSL1, ODC1, ODR4, OGFOD2, OS9, OSER1, OSR1, OTUB1, OTUB2, OTUD3, OTUD4, OTUD5, OTUD6B, OTUD7A, OTULIN, P4HTM, PAAF1, PCMT1, PCMTD2, PDCD6, PEF1, PHIP, PJA1, PJA2, PLAA, PLEKHF1, PODNL1, POMP, PPM1E, PRICKLE1, PRKN, PRMT2IP, PRMT9, PRR15L, PRRG4, PRSS22, PSMA1, PSMA2, PSMA3, PSMA4, PSMA5, PSMA7, PSMA8, PSMB1, PSMB2, PSMB3, PSMB4, PSMB5, PSMB6, PSMB7, PSMB8, PSMB9, PSMC1, PSMC2, PSMC3, PSMC4, PSMC5, PSMC6, PSMD1, PSMD10, PSMD11, PSMD12, PSMD13, PSMD14, PSMD2, PSMD3, PSMD4, PSMD5, PSMD6, PSMD7, PSMD8, PSME1, PSME2, PSME3, PSME4, PSMF1, PSMG1, PSMG2, PSMG3, PSMG4, PTCHD4, PTOV1, RAD23A, RAD23B, RBM33, RBX1, RCSD1, REX1BD, RFFL, RHBDD2, RIMOC1, RLIM, RNF10, RNF103, RNF11, RNF111, RNF114, RNF115, RNF121, RNF122, RNF123, RNF125, RNF126, RNF128, RNF13, RNF139, RNF14, RNF141, RNF144A, RNF144B, RNF145, RNF151, RNF152, RNF166, RNF167, RNF169, RNF170, RNF175, RNF181, RNF182, RNF185, RNF19A, RNF19B, RNF208, RNF215, RNF25, RNF26, RNF32, RNF34, RNF38, RNF5, RNF6, RNF7, RNFT1, RPS27A, RUNX3, RWDD2A, SAE1, SCARF2, SCGB2B2, SDR39U1, SEL1L, SEL1L3, SENP8, SH3BGR, SH3RF2, SHKBP1, SIAH1, SIAH2, SKP1, SLC13A4, SLFN5, SMIM15, SNCAIP, SPMIP2, SPOP, SPOPL, SPRED1, SPRED2, SPRED3, SPSB1, SPSB2, SPSB3, SPSB4, STAMBP, STAMBPL1, STK33, STON1, STOX1, SUFU, SVIP, SYVN1, TCEAL9, TDRP, TESPA1, THAP7, TIFA, TIPE1, TMEM129, TMEM156, TMEM170B, TMEM222, TMEM259, TMEM273, TMEM64, TMUB1, TNFAIP1, TOM1, TOR1A, TOR1B, TRIB2, TRIM13, TRIM2, TRIM23, TRIM35, TRIM37, TRIM41, TRIM44, TRIM46, TRIM56, TRIP12, TRPC4AP, TSPYL1, TTLL12, TULP4, TXNL1, UBA1, UBA2, UBA3, UBA5, UBA52, UBA6, UBAC1, UBAC2, UBB, UBC, UBE2A, UBE2B, UBE2D1, UBE2D2, UBE2D3, UBE2D4, UBE2E1, UBE2E2, UBE2E3, UBE2F, UBE2G1, UBE2G2, UBE2H, UBE2J1, UBE2J2, UBE2K, UBE2L3, UBE2L6, UBE2M, UBE2N, UBE2O, UBE2Q1, UBE2Q2, UBE2QL1, UBE2R2, UBE2S, UBE2V2, UBE2W, UBE2Z, UBE3A, UBE3B, UBE3C, UBE4A, UBE4B, UBFD1, UBL3, UBL7, UBLCP1, UBOX5, UBQLN1, UBQLN2, UBQLN4, UBR1, UBR2, UBR3, UBR4, UBR5, UBR7, UBTD1, UBTD2, UBXN1, UBXN10, UBXN11, UBXN2A, UBXN2B, UBXN4, UBXN6, UBXN8, UCHL1, UCHL3, UCHL5, UFC1, UFD1, UFL1, UFM1, UFSP2, USP10, USP11, USP12, USP13, USP14, USP15, USP16, USP20, USP24, USP25, USP26, USP28, USP29, USP3, USP30, USP32, USP33, USP34, USP35, USP36, USP37, USP38, USP40, USP42, USP44, USP45, USP46, USP47, USP48, USP49, USP5, USP53, USP54, USP7, USP8, USP9X, VCF1, VCP, VCPIP1, VHL, VPS35L, VSTM4, VWDE, WDR11, WDR86, WDR97, WDSUB1, WDTC1, WSB1, WSB2, WTIP, WWP2, XKR6, YOD1, YPEL2, ZBED11, ZBTB39, ZBTB6, ZC3HC1, ZDHHC1, ZDHHC12, ZDHHC16, ZDHHC24, ZDHHC7, ZER1, ZFAND1, ZFAND2A, ZFAND2B, ZFAND3, ZFAND5, ZFP91, ZGLP1, ZNF146, ZNF157, ZNF16, ZNF268, ZNF285, ZNF30, ZNF319, ZNF324, ZNF341, ZNF414, ZNF436, ZNF44, ZNF517, ZNF551, ZNF552, ZNF568, ZNF569, ZNF585B, ZNF596, ZNF599, ZNF616, ZNF620, ZNF624, ZNF629, ZNF646, ZNF653, ZNF69, ZNF70, ZNF703, ZNF71, ZNF74, ZNF747, ZNF763, ZNF814, ZNF827, ZNF836, ZNF846, ZNF98, ZNRD2, ZNRF1, ZNRF4, ZRANB1, ZSWIM4, ZSWIM5, ZSWIM6, ZSWIM8, ZUP1, ZYG11A, ZYG11B

Column: Table_1.xlsx-AD-Unnamed_44
Caption: gene cluster containing the gene or process of interest can be extracted from the **Supplementary Data**  Click here for additional data file
Genes (265): A4GALT, ABO, ACER2, ACER3, AKR1E2, ARMH1, ARSA, ARSB, ARSD, ARSF, ARSG, ARSI, ARSJ, ARSK, ASAH1, ASPHD2, B3GALNT1, B3GALT1, B3GALT2, B3GALT5, B3GNT2, B3GNT4, B3GNT5, B3GNT9, B4GALNT1, B4GALNT2, B4GALNT3, B4GALNT4, B4GALT1, B4GALT2, B4GALT3, B4GALT4, B4GALT5, B4GALT6, BAIAP3, BFSP1, C16orf96, C1GALT1, C1GALT1C1, C4orf36, CASD1, CCDC169, CCDC24, CERK, CERS1, CERS2, CERS3, CERS4, CERS5, CERS6, CERT1, CHST6, CLDND1, CLMP, CLN3, CLN5, CLN6, CLN8, CPTP, CRIP3, CRYBA1, CRYBA4, CRYBB1, CRYBB2, CRYGS, CTBS, CUEDC1, CYB561, DEGS1, DEGS2, DMBT1, DNASE2B, ENPP7, EXD2, FA2H, FAM156A, FAM81B, FAXC, FN3K, FN3KRP, FPGT, FUCA1, FUCA2, FUT1, FUT2, FUT3, FUT7, FUT8, FUT9, GAL3ST1, GAL3ST3, GALC, GALNS, GALNT1, GALNT10, GALNT11, GALNT12, GALNT13, GALNT14, GALNT15, GALNT16, GALNT17, GALNT18, GALNT2, GALNT3, GALNT6, GALNT7, GALNT8, GALNT9, GALNTL5, GALNTL6, GBA1, GBA2, GBGT1, GCNT1, GCNT2, GCNT3, GCNT4, GCNT7, GJA8, GLA, GLB1, GLB1L, GLB1L2, GLB1L3, GLTP, GLTPD2, GM2A, GNS, GOLGA7, GOLGA7B, GSDMB, GUCD1, GUSB, HEXB, HGSNAT, HSF4, HYAL3, IDS, IDUA, IGIP, ISM2, KDSR, LALBA, LIM2, LPO, LRRC15, MAN2B1, MAN2B2, MAN2C1, MANBA, MDP1, MFSD2B, MGAT1, MGAT3, MGAT4A, MGAT4B, MGAT4C, MGAT5, MGAT5B, MSMP, MUC1, MUC12, MUC15, MUC16, MUC20, MUC3A, MUC4, MUC5B, MUC6, MUC7, MUCL1, NAGA, NAGLU, NEU1, NEU3, NEU4, NRBP2, OGN, OMD, ORMDL1, ORMDL2, ORMDL3, OXNAD1, PALMD, PDZK1IP1, PLCL2, PLSCR2, POFUT3, POFUT4, PPT1, PRELP, PRRG3, QTGAL, RFTN1, RNF220, SACK1E, SAMD15, SAMD8, SGMS1, SGMS2, SGPL1, SGPP1, SGPP2, SGSH, SIAE, SLC38A11, SMPD1, SMPD2, SMPD3, SMPD4, SPHK1, SPHK2, SPNS2, SPTLC1, SPTLC2, SPTLC3, SPTSSA, SPTSSB, SSC4D, ST3GAL1, ST3GAL2, ST3GAL3, ST3GAL4, ST3GAL5, ST3GAL6, ST6GAL1, ST6GAL2, ST6GALNAC1, ST6GALNAC2, ST6GALNAC3, ST6GALNAC4, ST6GALNAC5, ST6GALNAC6, ST8SIA1, ST8SIA2, ST8SIA3, ST8SIA5, ST8SIA6, STATH, SUMF1, SUMF2, SUSD4, TMED8, TMEM42, TMEM53, TMEM62, TMPRSS15, TPP1, UGCG, UGT8, XG, ZC4H2, ZDHHC5, ZDHHC9, ZNF142, ZNF320, ZNF33B, ZNF431, ZNF561, ZNF562, ZNF583, ZNF641, ZNF776, ZPBP2
